Paper: PMC7318763
Gene lists read by software from the paper's tables and supplementary files (Rummagene). Names were converted to human gene symbols, whatever the organism studied; row order is not kept.

Column: 12920_2020_740_MOESM5_ESM.docx-1-Gene_Symbol
Caption: The transcriptomic data set of peripheral blood mononuclear cells (PBMCs) (GSE33463, Table **S1**)  Additional file 5 Table S1. Characteristics of the individual studies. Table S2. List of the top 100 DEGs according to the rank of adjusted P value (adj. P-value). Table S3. The enriched gene ontology (GO) categories of differentially expressed genes (DEGs). Table S4. The significantly Top 20 enriched pathways of differentially expressed genes (DEGs). Table S5. List of hub genes by PPI Degree and Modular Analysis. Table S6. Pathway enrichment analysis of Module genes function. Table S7. List of genes representing the top 50 key genes in more than 6 ways
Genes (22): OPA1 DIAPH2 ZFX DNM1L SMC3 PNN GCC2 CEP350 BLZF1 LARP7 FRS2 WFS1 ATP6V1C1 GPR146 ZNF28 CDC5L EPS8 GOLGA4 ZNF33A SMC6 CRIP2 ICAM2

Column: 12920_2020_740_MOESM5_ESM.docx-1-Gene_Symbol_1
Genes (21): IDE NOL8 ANKRD12 FXR1 TXLNG BOD1L1 ZNF654 RSL1D1 N4BP2 DLD EIF3A RSRC1 RAPGEF6 CCDC88A RANBP6 PYROXD1 TAX1BP1 CWC22 THOC2 IMPA1 COPB1

Column: 12920_2020_740_MOESM5_ESM.docx-4-GENE_Symbol
Genes (15): KIF23 CDC6 TOP2B HSP90AA1 SMC4 POLR2B CENPE TOP2A CDK1 PLK4 CHEK1 KIF11 LRRK2 EPRS1 SMC2

Column: 12920_2020_740_MOESM5_ESM.docx-4-GENE_Symbol_1
Genes (15): CENPE NCAPG CDC6 CHEK1 CDK1 SMC4 KIF11 ECT2 KIF20A TPX2 SMC2 KIF23 CENPF CENPU PRC1

Column: 12920_2020_740_MOESM5_ESM.docx-4-GENE_Symbol_2
Genes (7): KIF18A ASPM NUSAP1 DLGAP5 PLK4 TOP2A CEP55

Column: 12920_2020_740_MOESM5_ESM.docx-6-GENE_Symbol
Genes (10): DDX21 HSPD1 POLR2B PLK4 CDC6 DDX18 KIF23 TOP2B RANBP2 CDK1

Column: 12920_2020_740_MOESM5_ESM.docx-6-GENE_Symbol_1
Genes (10): TOP2A DHX9 DNAJC10 H2AC20 LRRK2 NOP58 EPRS1 HSP90AA1 WDR3 CDC5L

Column: 12920_2020_740_MOESM5_ESM.docx-6-GENE_Symbol_2
Genes (9): CEP55 SMC4 SMC2 ATAD2 CENPE CKAP5 KIF18A CHEK1 TPX2
